Paper: PMC9728801
Gene lists read by software from the paper's tables and supplementary files (Rummagene). Names were converted to human gene symbols, whatever the organism studied; row order is not kept.

Column: Table1.XLSX-S2-Unnamed_3
Caption: Click here for additional data file
Genes (448): ABCB4 ABCC4 ABCG2 ABHD2 ABT1 ACACB ADARB1 ADCY1 ADCYAP1 ADGRE1 AHI1 AKT3 ALDH1B1 ALPL ANK1 ANOS1 ANP32B APBA2 APBB2 APOD APOE APOL3 AQP3 ASF1A ATF2 ATG7 ATM ATP9A B3GAT1 BACH2 BATF BCAT1 BCL11A BCL11B BCL2 BIRC5 BLK BLNK BLVRB BORA BST1 BST2 BTG3 CALB2 CAMLG CASP8 CAT CCL1 CCL13 CCL17 CCL22 CCL4 CCL7 CCR2 CCR3 CCR9 CD101 CD160 CD163 CD19 CD1A CD1B CD1C CD1E CD2 CD209 CD28 CD38 CD3D CD3E CD3G CD6 CD70 CD72 CD84 CD8A CD93 CD96 CDC14A CDC25C CDC5L CDC7 CDK5R1 CDKN2AIP CEACAM3 CEACAM8 CENPF CEP68 CH25H CHGB CHI3L1 CHI3L2 CHIT1 CLC CLEC10A CLEC5A CMA1 COCH COL8A2 COLEC12 CPA3 CPPED1 CR2 CREBZF CRISPLD2 CSF1R CSF2 CSF3R CTLA4 CTNS CTSG CTSK CTSW CXCL13 CXCL5 CXCR1 CXCR2 CXCR5 CXCR6 CYBB CYLD CYP4F3 CYSLTR2 DCSTAMP DDX17 DDX50 DGKI DHFR DNAJB1 DNASE2B DOCK9 DOK5 DPP4 DTNB DUSP2 DUSP4 DUSP5 DYSF EBI3 EGFL6 ELANE ELAPOR1 EMP1 EVI5 EZR F13A1 FABP4 FAM111A FCAR FCGR3B FCRL2 FDX1 FEZ1 FGF18 FLI1 FLT3LG FN1 FOXJ1 FOXP3 FPR1 FPR2 FRYL FUT5 FYB1 FZD2 FZR1 G0S2 GADD45A GALC GATA2 GATA3 GDPD5 GLDC GM2A GNAS GNG7 GNLY GOLGA8A GPC4 GSTA4 GSTT1 GTF3C1 GUCA1A GZMA GZMB GZMH GZMM H1-2 H4C11 HAUS3 HBEGF HDC HELLS HES1 HEY1 HLA-DOB HNRNPH1 HPGD HPGDS HPSE HRH4 HS3ST2 HSD11B1 ICA1 ICOS IDO1 IFNG IFT38 IGFBP5 IL12RB2 IL17A IL17RA IL21R IL22 IL26 IL3RA IL5RA ITM2A KANK2 KAT6A KBTBD11 KCNH2 KCNJ15 KCNK5 KIR2DL3 KIR2DS2 KIR2DS4 KIR2DS5 KIR3DL1 KIR3DL3 KIR3DS1 KIT KLF12 KLF9 KLRB1 KLRD1 KLRF1 KMT2A LAIR2 LAMP3 LCK LDB3 LDLRAD4 LEPROTL1 LILRB2 LIMA1 LIME1 LMAN2L LPCAT4 LRBA LRP8 LRRN3 LTA LTK MADD MAF MAGEH1 MAOB MAP3K1 MAPRE3 MARCO MB MCM3AP ME1 MEF2C MEFV MGAM MICAL2 MICAL3 MLPH MME MMP12 MPO MPPED1 MRC2 MRTFB MS4A1 MS4A2 MS4A4A MS4A6A MSR1 MUC3B MYO15B MYO6 MYO7A NAP1L4 NCALD NCOR2 NCR1 NEFL NEIL3 NFATC3 NFATC4 NKG7 NMT2 NPR1 NR0B1 NUDT9 NUP107 OAS3 OSBPL10 PASK PCM1 PCNX1 PCOLCE2 PDCD1 PDLIM4 PDXK PF4 PHC3 PHEX PHF10 PLA2G6 PMCH PMEPA1 PNOC POMT1 PPARG PPFIBP2 PPM1H PPP1R2 PPP2R5C PREP PRF1 PRG2 PRKCQ PRR5 PRX PSMD4 PTGDR2 PTGDS PTGIS PTGS1 PTPN13 PVALB QRSL1 RAI14 RAP1GAP RBM3 RCOR3 REPS1 RNASE2 RORA RORC RPA1 RRAD RRP12 RUNX3 S100A12 S1PR5 SCARB2 SCG2 SCG5 SCN3A SEC24C SF1 SGCB SGMS1 SH2D1A SH3TC1 SIAH1 SIGIRR SIGLEC5 SIGLEC6 SIK1 SIRPG SKAP1 SLC15A2 SLC16A7 SLC18A2 SLC22A4 SLC24A3 SLC25A12 SLC25A37 SLC30A5 SLC39A14 SLC7A10 SLC7A6 SLC7A8 SMAD1 SMAD2 SMPD3 SNRPD1 SPDYE2 SPIB SRSF10 SRSF7 ST8SIA1 STK39 STX16 SULT1C2 SYNGR3 SYNJ1 SYT17 TACSTD2 TAL1 TBC1D5 TBCC TBCD TBXA2R TCL1A TCTN2 TECPR2 TGIF1 THADA THBS1 THBS4 THUMPD1 TIMM8A TINAGL1 TIPARP TKTL1 TLE5 TMC6 TMEM259 TNFRSF10C TNFRSF17 TOX TPSAB1 TPSB2 TRA TRAF3IP3 TRAPPC9 TRAT1 TRMO TRPV6 TSC22D3 TSHR TTC38 TXK UBE2L3 USP9Y VAMP2 VASH1 VWA5A WDHD1 XCL1 YME1L1 ZBTB16 ZBTB32 ZFP36L2 ZNF205 ZNF22 ZNF528 ZNF609 ZNF747 ZNF764 ZNF91

Column: Table1.XLSX-S3-Unnamed_1
Caption: Click here for additional data file
Genes (6): DDX10 FANCF GAPDH RBM34 RPL17 RSBN1L

Column: Table1.XLSX-S4-Unnamed_1
Caption: Click here for additional data file
Genes (942): AASDH AASDHPPT ABCB10 ABCE1 ABHD14B ABHD18 ACAD10 ACADM ACBD5 ACP1 ACSL3 ACTR10 ACTR3 ACTR5 ACTR6 ACTR8 ACVR1 ACVR2A ADD1 ADSS2 AEBP2 AFF4 AGGF1 AGK AGL AGPAT5 AKAP13 ALDH9A1 ALG10B ALG13 ALG14 ALKBH1 ANAPC13 ANAPC4 ANKMY2 ANKRA2 ANKRD13A ANKRD13C ANKRD17 ANKRD49 ANP32B AP1S1 APEX1 APIP APPBP2 ARCN1 ARFIP1 ARHGEF12 ARID2 ARID4A ARIH2 ARL1 ARL6 ARL6IP5 ARL6IP6 ARMC10 ARMCX5 ARMH3 ARV1 ASCC3 ASF1A ASXL2 ATAD1 ATF1 ATG5 ATP23 ATP5F1A ATP5F1B ATP5F1C ATP5MC3 ATP5MG ATP5PB ATP7A ATXN1 ATXN10 AURKA AZI2 BAZ2B BCAS2 BCCIP BCKDHB BCL2L13 BCLAF1 BECN1 BET1 BIRC2 BIRC6 BKGD BMI1 BMPR2 BNIP2 BRD1 BRMS1L BTAF1 BTBD1 BTBD10 BTD BTF3L4 BZW1 C11orf58 C11orf71 C14orf93 C1GALT1C1 C2orf15 C3orf38 C5orf24 C7orf25 C9orf40 C9orf78 C9orf85 CASD1 CASP6 CAST CAT CBLL1 CBR4 CCDC126 CCDC47 CCDC51 CCDC90B CCDC91 CCNB1 CCNC CCNE1 CCNG1 CCNT2 CCT6A CCT8 CD2AP CD46 CDC40 CDC42 CDCA8 CDKN2B CENPH CEP290 CEP57 CETN3 CFLAR CHEK1 CHMP2B CHMP5 CHORDC1 CIAO1 CIAO2A CKAP5 CKS2 CLDN12 CLINT1 CLPX CMAS CNBP CNOT2 CNOT8 COG5 COMMD10 COMMD3 COMMD8 COPS2 COPS4 COQ10B COQ9 COX5A COX7A2 COX7B COXFA4 CPNE3 CPT2 CRADD CRBN CRIPT CRYZL1 CSNK1A1 CSNK2A2 CSTF2T CTDSPL2 CTR9 CUL1 CUL5 CWF19L2 CYB5A CYC1 CYP20A1 CYRIB DAXX DBR1 DBT DCK DCPH1 DCTN6 DCUN1D1 DCUN1D5 DDX10 DDX21 DDX28 DDX47 DDX59 DEK DENND10 DENND1A DENND4A DENR DFFA DHX29 DHX9 DIAPH1 DIS3 DIS3L DISP1 DMAC2L DMWD DNAJB14 DNAJB6 DNAJC10 DOCK7 DOLPP1 DPH5 DPM1 DPM2 DR1 DSN1 DTWD1 DUS4L DUSP11 DUSP28 DYNC1H1 DYNC2LI1 DYRK1A EBP ECD ECHDC1 ECT2 EED EEF1B2 EI24 EIF2A EIF2S3 EIF4G2 ELAPOR2 ERBIN ERCC8 ESD ETF1 ETFA ETFDH ETFRF1 EVC EXOC1 EXOSC2 EXOSC3 EXOSC9 FAM3C FAM50A FAM76B FANCC FANCF FANCL FASTKD1 FASTKD2 FASTKD3 FBXL17 FBXL3 FBXL5 FBXO21 FBXO22 FBXO28 FBXO3 FBXO38 FBXO8 FEN1 FGFR1OP2 FHIT FKBP3 FNBP1L FNDC3A FOXA1 FYCO1 FZD6 G3BP2 GAB2 GABPA GAPVD1 GART GATAD1 GBE1 GCC2 GCH1 GFM1 GFM2 GHITM GLRX2 GLT8D1 GNAI1 GNG12 GNPDA2 GOLM2 GOLPH3L GPATCH3 GPD2 GPKOW GRSF1 GTF2B GTF2E1 GTF2H3 GTF2H5 GTF2I GTF3C3 GTPBP8 H2AZ1 HARS2 HAT1 HCCS HDDC3 HELZ HEMK2 HERPUD2 HHAT HIBCH HIGD1A HIKESHI HINT1 HMGN4 HNMT HPF1 HPRT1 HPS3 HSD17B4 HSPA8 HSPE1 HYCC2 IARS1 IARS2 IDE IDH1 IGBP1 IKZF5 ILDR1 IMMP2L IMPA1 ING3 INTS10 IPO7 IRS1 ISOC1 ITFG1 JAK1 JRKL KBTBD3 KBTBD4 KBTBD6 KBTBD7 KCTD18 KCTD6 KGD4 KIAA0232 KIAA1143 KIAA1191 KIF21A KIF2C KIF5B KIFBP KLHDC3 KLHL12 KLHL20 KLHL21 KLHL3 KLHL7 KRIT1 KYAT3 L3MBTL3 LACTB LAGE3 LANCL1 LARP7 LARS2 LAS1L LCMT2 LDAH LDHB LETMD1 LIMS1 LIN7C LMBR1 LMBRD2 LNX1 LONRF1 LPP LRRC40 LRRFIP1 LSM5 LSM6 LSM8 LTA4H LTAP1 LTV1 LYPLAL1 MANEA MAP2K4 MAP3K5 MAP7 MAPK14 MAPK6 MAPKAP1 MARS2 MARVELD2 MATCAP2 MBIP MBTD1 MCAT MCC MCCC2 MCEE MCM2 MCM3 MCM6 MCM7 MCTS1 MDC1 MDFIC MDH1 ME2 MED28 MED8 MGST1 MIB1 MITD1 MLH1 MLYCD MMACHC MNAT1 MORF4L1 MORF4L2 MPHOSPH6 MRFAP1L1 MRPL18 MRPL19 MRPL30 MRPL32 MRPL42 MRPL45 MRPL46 MRPL47 MRPL9 MRPS14 MRPS27 MRPS28 MRPS30 MRPS31 MRPS33 MRPS35 MRRF MSH2 MSH3 MSH6 MTAP MTIF2 MTMR2 MTO1 MTPN MTRES1 MTREX MTRF1 MTX2 MTX3 MYCBP MYLIP MYNN NACA NAP1L1 NARS2 NAT1 NBN NBR1 NCBP1 NCKAP1 NCOA4 NCOA5 NDC80 NDFIP1 NDUFA8 NDUFB3 NDUFB6 NDUFS1 NDUFS4 NEDD1 NEK1 NEK2 NFE2L2 NGRN NIF3L1 NIP7 NIPSNAP2 NIPSNAP3A NLN NMD3 NME7 NMNAT1 NNT NOAZFP NOB1 NPTN NRDC NSF NSUN4 NSUN6 NT5C2 NUDCD2 NUDT13 NUDT21 NUFIP1 NUP133 NUP155 NUP35 NUP42 NUP54 OGA OMA1 OSBPL9 OSGEPL1 OTUD4 OXR1 P4HA1 PAFAH1B2 PAIP2 PALS1 PANX1 PAQR3 PCBD2 PCGF6 PCMTD2 PCNA PCNP PDCD10 PDCD2 PDCD6IP PDHX PDPK1 PERP PEX1 PEX11B PGBD2 PGK1 PGRMC1 PHF14 PHKB PHOSPHO2 PICALM PIGB PIGF PIGH PIGV PIK3C2A PIK3C3 PIK3R1 PJA2 PKD1 PLA2G4A PLEKHA7 PLRG1 PMPCB PMS2 POLE3 POLR1B POLR2B POP1 PPA1 PPCS PPIL3 PPM1G PPP1CB PPP1CC PPP1R12A PPP2CA PPP2CB PPP3CA PPP4R3B PPWD1 PRDM10 PRDX2 PRDX3 PREPL PRIM1 PRMT3 PRMT6 PRORP PRPF38B PRPF4 PRPSAP2 PRRC1 PRTFDC1 PSEN1 PSIP1 PSMA3 PSMA4 PSMA6 PSMB7 PSMC3IP PSMC6 PSMD10 PSMD11 PSMD6 PTCD2 PTGES3 PTPN2 PTS PUM2 RAB10 RAB18 RAB3GAP1 RABL2B RAD50 RAD54L RANBP2 RANBP6 RB1 RBBP7 RBL2 RBM3 RBM33 RBM34 RBM4 RBM7 RBMX RCHY1 RCN2 RCOR3 RDX REEP3 REV1 RFWD3 RGL2 RHBDD1 RINT1 RIOK2 RIOX2 RIPK1 RMI1 RMND1 RNASEH1 RNF11 RNF14 RNF44 RNF8 RP2 RPA1 RPA2 RPA3 RPAIN RPL10A RPL13A RPL17 RPL23 RPL3 RPL4 RPL5 RPL7 RPS17 RPS4X RPS5 RPSA RPUSD2 RPUSD4 RRAGB RRP15 RSBN1 RSBN1L RSL1D1 RTL10 RTL6 RUFY2 RWDD3 RXRA RXYLT1 RYK SAR1B SBDS SBNO1 SCNM1 SCO1 SCOC SCP2 SCRN3 SCYL2 SDCBP SDHAF3 SDHB SDHD SEC23IP SEC24B SEC61B SEH1L SELENOT SERF1B SETD4 SETDB2 SETMAR SF3A1 SFPQ SFT2D1 SH3BGRL SH3BP5L SH3GLB1 SH3PXD2A SHQ1 SKAP2 SKIC8 SLC22A5 SLC24A1 SLC25A13 SLC25A19 SLC25A40 SLC25A46 SLC25A5 SLC30A5 SLC30A6 SLC30A9 SLC31A1 SLC33A1 SLC35E1 SLC41A3 SLC71A1 SLC71A2 SLK SLMAP SLTM SMAD4 SMC2 SMNDC1 SNAP23 SNAPC5 SNF8 SNRPB SNRPD1 SNRPD3 SNRPE SNX13 SNX14 SNX19 SNX2 SNX7 SP3 SPAST SPATA7 SPCS1 SPCS2 SPCS3 SPRED2 SPRY2 SPRYD4 SPTLC2 SRI SRP54 SRP9 SRPK1 SRPK2 SSB SSBP1 ST13 STAM2 STAT6 STK35 STMN1 STRAP STRBP STRN3 STT3A STT3B STX7 STXBP3 SUCLG2 SUMF1 SUMO2 SUV39H1 SWAP70 SYF2 TAF9 TATDN1 TATDN3 TBCE TBL1XR1 TBPL1 TCEA1 TCF20 TCP1 TDRD7 TENT2 TFB1M TFB2M THAP1 THAP6 THOC7 THUMPD1 TIMM23 TIMM8A TM2D1 TMED10 TMED2 TMED7 TMEM106B TMEM126A TMEM126B TMEM128 TMEM144 TMEM14A TMEM168 TMEM182 TMEM39B TMEM59 TMEM69 TMEM9B TMTC2 TMTC3 TOM1L1 TOMM20 TOR1AIP1 TOR1B TP53RK TPRKB TRAF5 TRAPPC4 TRIM23 TRIM41 TRIM5 TRIM68 TRIP13 TRNT1 TSGA10 TSNAX TSPAN13 TSPAN3 TSPAN31 TSPYL1 TSR2 TTC17 TTC33 TUBA1C TUBGCP6 TULP4 TWF1 TXNDC9 TXNL1 TYMS UBB UBE2B UBE2E1 UBE2G1 UBE2H UBE2N UBE2O UBE2Q2 UBE2W UBE3A UBL3 UBLCP1 UBQLN1 UCHL5 UEVLD UNC50 UPF1 UPRT UQCRB UQCRC2 UQCRFS1 USP1 USP16 USP3 USP47 USP5 USP8 USP9X UST UTP18 VAMP4 VBP1 VMA22 VPS26A VPS26C VPS29 VPS35 VPS36 VPS4B VPS50 VTI1B WASF2 WASL WDR48 WDR55 WDR73 WDR75 WDR77 WDSUB1 WEE1 WTAP XPO5 YAP1 YARS2 YEATS4 YIPF4 YME1L1 YTHDC2 YWHAG ZBED5 ZBTB40 ZBTB41 ZC3H8 ZCCHC9 ZCRB1 ZDHHC3 ZFAND1 ZFAND6 ZFR ZKSCAN1 ZMYM5 ZMYM6 ZMYND19 ZNF124 ZNF136 ZNF143 ZNF16 ZNF160 ZNF181 ZNF195 ZNF24 ZNF254 ZNF264 ZNF320 ZNF33B ZNF397 ZNF425 ZNF507 ZNF543 ZNF550 ZNF552 ZNF561 ZNF670 ZNF772 ZNF791 ZNF800 ZNF92 ZNRF2 ZSCAN12 ZXDB
